Paper: PMC11020893
Gene lists read by software from the paper's tables and supplementary files (Rummagene). Names were converted to human gene symbols, whatever the organism studied; row order is not kept.

Column: 12920_2024_1865_MOESM1_ESM.pdf-0-Unnamed_1
Genes (13): APOB, MUC16, ABCA13, TP53, CACNA1E, AXIN1, TTN, LRP1B, RYR2, CTNNB1, OBSCN, FAT3, PCLO

Column: 12920_2024_1865_MOESM1_ESM.pdf-0-Unnamed_10
Genes (11): ALB, MAPKAPK2, PPARG, ADAMTS5, DYNC1H1, FGB, PRKDC, CCDC88A, PABPC3, ALDOB, APOB

Column: 12920_2024_1865_MOESM2_ESM.docx-0-Gene
Genes (99): YBX1, LPP, PRKAR1A, RDH11, ELF1, SAMD3, TNFAIP8, ENSA, ESYT2, WDR11, PPP2CA, GPD2, SRSF11, EIF5AL1, STX7, UBA7, SAT1, TBX21, CDC42EP3, EIF2S3B, RPS29, MYL6, UBR4, FNBP1L, MMP9, H3C11, CLK4, ID2, H1-2, VDAC1, SRSF6, TBC1D1, ATP5F1C, GTF2B, HBA2, H2BC12, PHC3, LNPEP, H1-3, NKTR, EIF1, HNRNPK, H1-4, NACA2, RARS1, PCBP1, NRIP1, ARL8B, DEFA3, SCMH1, METTL25B, VEGFB, PTPN22, PCDH9, VPS41, NME4, SETD3, PNRC1, PHIP, SHC1, EIF4H, HIPK3, RAB4A, ABHD17A, PABPC3, LDHB, ROMO1, POTEE, CISH, RALY, FKBP3, WASHC4, RPLP1, MMP14, HMGB1, RPL15, CHI3L1, KIAA0513, METTL25, NDUFA11, ATP5F1E, THOC7, SIRT2, STAG2, SZT2, HNRNPH1, TMEM167A, TAOK3, RPL26, RAB8A, PET100, MICOS10, AP1S2, MEF2C, SECISBP2, ISCU, ENY2, TLE5, POMP

Column: 12920_2024_1865_MOESM2_ESM.docx-1-Gene
Genes (127): AHNAK, MYL9, EDF1, PARK7, RPS4Y1, CASP3, ATP6V1F, LETMD1, APOA1, RERG, RAB32, MANSC1, S100A9, NES, ARHGEF12, PRKDC, TGFB3, CLINT1, PRPF8, APOA2, PGD, ELL2, KRT23, DYNC1H1, UQCRHL, SLC25A4, SETSIP, RUNX1, NUTF2, GYPC, KALRN, H2AC19, CYP2E1, S100A12, MAPKAPK2, GCA, UBE2Q1, H2AC18, NAB1, STK4, USP9Y, MEF2C, NME4, SHC1, OSBPL10, HLA-DQA1, ETS2, RAB13, LRRC4, KIF1C, MTRF1L, S100A11, GABARAPL2, TTR, OTUD5, APOH, POTEG, HP, AKAP5, ITIH2, PHIP, RGS2, GLUL, MYL6, SMYD2, SH3PXD2A, YES1, VASH1, HNRNPK, WDR11, EIF1AY, RAB11B, VPS37B, ANGPTL3, ALDOB, EIF2S3B, RBP4, MRO, CYSTM1, PCMT1, ALB, ISCU, H2AC14, CYB5A, SZT2, ORM1, H2BC12L, CELF2, HLA-DRA, RAB30, MS4A1, PROK2, TLCD2, APOB, PRRC2C, PPARG, APOC3, APOE, RCAN3, CCDC88A, NACA2, MMP9, DAP, APOC1, NAMPT, BANK1, IL32, ADAMTS5, VTN, ZFY, H4C15, PHC3, ZNG1F, WDR1, NCOA3, POTEE, H3C14, HNRNPA1L3, G6PD, ARG1, THOC7, RAB6D, WDFY4, FGB, PABPC3, SDC3, EIF3CL
